Paper: PMC3655073
Source: Rummagene, which extracts columns of genes from supplementary tables. Genes are given as human symbols even where the study used another organism, and not in the table's order.

Column: pone.0064016.s002.xlsx-TABLE-Gene_Symbol
Caption: immortality-associated” genes (16 probe sets in total) to construct a “hepatocellular immortality signature set” (**Table S2**)  Microarray gene expression data and literature review of 15 classifier genes. (XLSX)  Click here for additional data file
Genes (14): PWWP3B ATAD2 TOP2A CYP39A1 EPCAM SACK1D TFPI2 NAT2 SDCBP2 CLTRN ADGRG7 CCNE2 FOS RETREG1
